Paper: PMC6324166
Gene lists read by software from the paper's tables and supplementary files (Rummagene). Names were converted to human gene symbols, whatever the organism studied; row order is not kept.

Column: 12863_2018_Article_692.nxml--Candidate_Gene
Caption: NM in Large White pigs based on single SNP tests are shown in Table **3**  Summary of significant chromosome regions for number mummified (NM) at genomic level in Large White populationAKAP7EXOC4SOX5/ST8SIA1/KCNJ8/ABCC9/GYS2/SPX/GOLT1B/PLEKHA5SYNE3AGBL2/MTCH2LOC100525099STAU2YY1STAU1
Genes (6): STAU2 AKAP7 SYNE3 YY1 STAU1 EXOC4

Column: 12863_2018_692_MOESM1_ESM.docx-0-Candidate_Gene
Caption: of SNPs with NM in Landrace pigs are shown in Table 2 and Fig. **1**  Table S1. Summary of significant chromosome regions including genomic level (0.05/N) for NM in Landrace population, N is the number of SNPs used for analyses. Table S2. Summary of significant chromosome regions including genomic level (0.05/N) for NM in Large White population, N is the number of SNPs used for analyses. Table S3. Summary of significant chromosome regions including genomic level (0.05/N) for NS in Landrace population, N is the number of SNPs used for analyses. Table S4. Summary of significant chromosome regions including genomic level (0.05/N) for NS in Large White population, N is the number of SNPs used for analyses. (DOCX 40 kb)
Genes (48): PLEKHM3 LAMA1 TTL SLC12A7 PLCL1 SOWAHD INTS3 TAOK1 ABCC4 ALK PAN3 MBNL2 OR2T6 CTNND2 MTMR6 FGD3 SSX2IP AMER2 CYTH4 CBFA2T2 GRIN2A FLT1 CLNK ATP12A DLG2 EPHX1 SPAG9 SERPINB5 HMGB1 COBLL1 PSD3 RUNX1 IBA57 MIPEP OR13G1 ZIC3 WASF3 CDK8 ZDHHC13 SPATA13 KCNG1 BMP6 AP3B1 ASAP2 TNFRSF19 PDGFRL NOTCH2 CD5

Column: 12863_2018_692_MOESM1_ESM.docx-1-Candidate_Gene
Genes (30): DYNLRB2 YY1 STAU2 PLEKHA5 SLC44A5 FNDC3B SYNE3 PCMTD2 CKAP5 SLC4A4 PLXDC2 F2 TRIM33 GATA4 ZNF366 SOX5 PEPD MCCC1 SLC30A4 THOC1 AKR1C1 ST8SIA1 STAU1 MED14 EXOC4 ARHGAP21 KDR PLRG1 AKAP7 PPM1D
